Paper: PMC12131551
Gene lists read by software from the paper's tables and supplementary files (Rummagene). Names were converted to human gene symbols, whatever the organism studied; row order is not kept.

Column: 12931_2025_3277_MOESM1_ESM.docx-2-GeneCards_PathCards
Genes (31): ABAT, ACAD8, ACADSB, ACAT1, ACAT2, ACSF3, ALDH6A1, AUH, BCAT1, BCAT2, BCKDHA, BCKDHB, BCKDK, DBT, DLD, ECHS1, HADHA, HIBADH, HIBCH, HMGCL, HMGCLL1, HSD17B10, IVD, MCCC1, MCCC2, MLYCD, MMUT, PCCA, PCCB, PPM1K, SLC25A44

Column: 12931_2025_3277_MOESM1_ESM.docx-2-KEGG_VALINE_LEUCINE_AND_ISOLEUCINE_BIOSYNTHESIS
Genes (11): BCAT1, BCAT2, IARS1, IARS2, LARS1, LARS2, PDHA1, PDHA2, PDHB, VARS1, VARS2

Column: 12931_2025_3277_MOESM1_ESM.docx-2-KEGG_VALINE_LEUCINE_AND_ISOLEUCINE_DEGRADATION
Genes (44): ABAT, ACAA1, ACAA2, ACAD8, ACADM, ACADS, ACADSB, ACAT1, ACAT2, ALDH1B1, ALDH2, ALDH3A2, ALDH6A1, ALDH7A1, ALDH9A1, AOX1, AUH, BCAT1, BCAT2, BCKDHA, BCKDHB, DBT, DLD, ECHS1, EHHADH, HADH, HADHA, HADHB, HIBADH, HIBCH, HMGCL, HMGCS1, HMGCS2, HSD17B10, IL4I1, IVD, MCCC1, MCCC2, MCEE, MMUT, OXCT1, OXCT2, PCCA, PCCB

Column: 12931_2025_3277_MOESM1_ESM.docx-2-WP_LEUCINE_ISOLEUCINE_AND_VALINE_METABOLISM
Genes (23): ACAD8, ACADSB, ACAT1, ACSF3, ALDH6A1, AUH, BCAT1, BCAT2, BCKDHA, BCKDHB, DBT, DLD, ECHS1, HIBADH, HIBCH, HMGCLL1, HSD17B10, IVD, MCCC2, MLYCD, MMUT, PCCA, PCCB

Column: 12931_2025_3277_MOESM1_ESM.docx-2-Summary
Genes (59): ABAT, ACAA1, ACAA2, ACAD8, ACADM, ACADS, ACADSB, ACAT1, ACAT2, ACSF3, ALDH1B1, ALDH2, ALDH3A2, ALDH6A1, ALDH7A1, ALDH9A1, AOX1, AUH, BCAT1, BCAT2, BCKDHA, BCKDHB, BCKDK, DBT, DLD, ECHS1, EHHADH, HADH, HADHA, HADHB, HIBADH, HIBCH, HMGCL, HMGCLL1, HMGCS1, HMGCS2, HSD17B10, IARS1, IARS2, IL4I1, IVD, LARS1, LARS2, MCCC1, MCCC2, MCEE, MLYCD, MMUT, OXCT1, OXCT2, PCCA, PCCB, PDHA1, PDHA2, PDHB, PPM1K, SLC25A44, VARS1, VARS2
